Paper: PMC12062519
Gene lists read by software from the paper's tables and supplementary files (Rummagene). Names were converted to human gene symbols, whatever the organism studied; row order is not kept.

Column: 41467_2025_59554_MOESM1_ESM.pdf-8-S1
Genes (18): FAU HTR1E RPS13 RPS15 RPS16 RPS17 RPS18 RPS19 RPS20 RPS21 RPS23 RPS24 RPS25 RPS26 RPS27 RPS28 RPS29 RPS5
